Source: Rummagene, which extracts columns of genes from supplementary tables. Genes are given as human symbols even where the study used another organism, and not in the table's order.

Genes (8): ARID5B, DYNC1I2, PRDX1, CORO1B, PPM1L, PPME1, CDH12, EPC1
Column: NIHMS926006-supplement-Supplemental.docx-7-Gene_Symbol
Caption: 2 94 °C for 30 s; 3) 53– 65 °C (dependent on primer pair; **Supplemental Table 1**)

Genes (7): ARID5B, CDH12, DYNC1I2, PPM1L, PRDX1, CORO1B, PPME1
Column: nihms926006.nxml--Unnamed_0
Caption: cell motility regulation (Williams et al., 2012), and has hypomethylation at the promoter region (**Table 1**)  Expected methylation patterns for genes investigated for gene expression changesCORO1BPPME1PPM1LCDH12ARID5BDYNC1I2PRDX1EPCI

Paper: PMC5747965
